Source: Rummagene, which extracts columns of genes from supplementary tables. Genes are given as human symbols even where the study used another organism, and not in the table's order.

Genes (17): ACKR2, ATP5PF, C2, C4A, C5, C6orf47, CLIC1, DIO2, ELSPBP1, F2, F3, F9, MAB21L3, MSH5, NDUFA2, PLEKHM1, UBA7
Column: iai.00355-23.nxml--Well
Caption: iai.00355-23-s0002.pdfBacterial strains, plasmids, and primers  Click here for additional data file

Paper: PMC10652904
